Source: Rummagene, which extracts columns of genes from supplementary tables. Genes are given as human symbols even where the study used another organism, and not in the table's order.

Genes (128): ANK2 ASH1L ASXL3 ATP6V0A1 B3GNT5 BAG3 BIN3 BRIP1 BST1 C5orf24 CAB39L CAMK2D CCAR2 CD19 CD38 CHD9 CHRNB1 CLCN3 CNTN1 CRHR1 CTSB CYRIB DCAF16 DCUN1D1 DDRGK1 DLG2 DNAH17 DYRK1A EGR3 ELOVL7 ERCC8 FAM184B FAM47E FBRSL1 FCGR2A FYN GAK GALC GBA1 GBF1 GCH1 GIN1 GPNMB GPR65 GRN HIP1R IGSF9B INPP5F IP6K2 ITGA8 ITPA ITPKA ITPKB KANSL1 KCNIP3 KCNS3 KCTD7 KPNA1 LCORL LRRK2 LSM7 LTK LZTS3 MALSU1 MAP4K4 MAPT MBNL1 MCCC1 MED12L MEX3C MICU3 MIPOL1 NAGLU NAV2 NCKIPSD NDUFAF2 NEK1 NMT2 NOD2 NSF NUCKS1 ORAI3 P2RY12 PAM PCBD2 PGS1 PITX3 PMVK PPIP5K2 PTER QDPR RAB29 RBMS3 RETREG3 RIMS1 RIT2 RNF141 RNF5 RPS6KL1 SAR1B SATB1 SCAF11 SCARB2 SEC24A SETD1A SH3GL2 SIPA1L2 SLC18B1 SNCA SPPL2B SPTSSB STK39 STX1B SYT17 TBC1D5 TMEM163 TMEM175 TMPRSS9 TOX3 TRIM40 TTC6 TXNDC15 UBAP2 UBTF UTRN VAMP4 VPS13C WNT3
Column: Table_1.XLSX-Supp_Table_1-human_gene
Caption: identified at least one C. elegans ortholog, collectively consisting of 127 different worm genes (**Supplementary Table 1**)  List of human Parkinson’s disease (PD) risk genes with respective Caenorhabditis elegans orthologs and identified RNA interference (RNAi) phenotype  Click here for additional data file

Paper: PMC9093606
